Paper: PMC5923015
Source: Rummagene, which extracts columns of genes from supplementary tables. Genes are given as human symbols even where the study used another organism, and not in the table's order.

Column: 12964_2018_Article_230.nxml--TF
Caption: To systematically investigate golgin-97-associated biological networks, global gene expression profiling of control and golgin-97-knockdown MDA-MB-**2**  Transcription factor enrichment analysis based on the 428 upregulated genes upon golgin-97 knockdownSP1RELANFKB1JUNSP3STAT3NFKBIAATF2TWIST1KLF4FOSPPARGRELTWIST2RARAHDAC2SMAD3ETS2ATF4GATA3IRF3
Genes (21): NFKBIA HDAC2 STAT3 IRF3 RELA JUN FOS PPARG TWIST1 SP3 GATA3 REL ATF2 KLF4 ATF4 ETS2 SMAD3 NFKB1 RARA SP1 TWIST2
